Paper: PMC2955736
Gene lists read by software from the paper's tables and supplementary files (Rummagene). Names were converted to human gene symbols, whatever the organism studied; row order is not kept.

Column: msq156.nxml--Unnamed_1
Caption: approximately 367 kb of Antirrhinum genome sequence. Gene predictions and homologies are presented in **table 1**  Gene Predictions for Four Antirrhinum BAC/TAC SequencesInsert Size (kb)85.0P2P3P4P5P6P7P8P954.3F2F3F4F5F6F7F8F965.1D2D3D4D5D6D751.0G2G3G4G5
Genes (16): ACKR2 ATP5PF BAG6 C6orf47 DIO2 DIO3 F2 F3 F5 F7 F8 F9 GPANK1 MAB21L3 SLC10A4 SLC10A7
